Paper: PMC12823403
Gene lists read by software from the paper's tables and supplementary files (Rummagene). Names were converted to human gene symbols, whatever the organism studied; row order is not kept.

Column: 41591_2025_4053_MOESM1_ESM.pdf-1-Target
Genes (7): NCAM1, CCR7, CD8A, CD19, IL7R, CD4, CD14
